Paper: PMC4637998
Gene lists read by software from the paper's tables and supplementary files (Rummagene). Names were converted to human gene symbols, whatever the organism studied; row order is not kept.

Column: cas0106-1264-sd6.xlsx-Plan1-GeneName; cas0106-1264-sd5.xlsx-Plan1-GeneName
Caption: the highest number of sites, with a total of nine and four sites, respectively (Tables1,**S5**)
Genes (527): ABCB6 ABCE1 ABHD4 ADAM19 ADAMTS10 ADAMTS17 ADAMTS18 ADAMTS19 ADAMTS6 ADAMTS9 AFF4 AGPAT4 AK1 AKAP13 AKT3 AMER1 AMMECR1 AMMECR1L AMOT ANK1 ANKRD13B ANKRD49 ANKRD52 ANTXR2 AP3M1 AQP4 ARHGEF10 ARMC8 ARNT ARPP19 ARRDC3 ASAP2 ATAD2B ATG14 ATP2B4 ATP6V1A ATP7A ATRN BACE1 BACH2 BCL11A BCL11B BCL2L2 BCORL1 BLMH BLTP3A BRD3 BRWD1 BRWD3 BTG2 C1QTNF6 C5orf15 CAMK1D CAMK2G CANX CAPRIN1 CASP7 CBX5 CCDC117 CCDC50 CCDC88A CCND2 CCNL2 CCNT2 CCNYL1 CCSAP CCSER2 CD276 CDC42BPA CDC7 CDK6 CELF6 CEMIP CEP68 CEP85L CEP97 CHFR CHSY1 CILP2 CLDN1 CLK2 CLMN CNOT6 CNOT8 COL15A1 COL1A2 COL24A1 COL3A1 COL4A1 COL4A3 COL4A5 COL5A1 COL5A2 COL6A2 COL7A1 COMMD2 CPEB3 CREB5 CRISPLD1 CSRNP2 CTDSP2 CTDSPL2 CTNND1 CX3CL1 DAAM2 DBT DCAF12 DCAF12L1 DCAF5 DCLK1 DCP2 DCUN1D4 DDX3X DDX46 DENND1B DENND5B DGKH DHTKD1 DICER1 DIO2 DIP2B DIP2C DIXDC1 DLG2 DNMT3A DNMT3B DPP4 DTWD2 E2F7 EFNA5 EHD2 EIF2S1 EIF2S2 ELF2 ELN ELOVL4 EML6 EMSY ENAH ENHO ENTPD7 EPHB3 EPS15 ERC1 ERP44 ETV4 FAM124A FAM13B FAM241A FBN1 FBXO45 FBXW7 FBXW9 FCHSD1 FIGN FMN1 FNDC5 FOS FOXN3 FOXO3 FRAS1 FRAT2 FREM1 FRMD4A FSTL1 FZD4 GARRE1 GAS7 GCC2 GGCT GLIS2 GLIS3 GMFB GNA13 GNB4 GNG2 GPAM GPATCH2 GPCPD1 GPX7 GRIP1 GRM4 GRPEL2 GSTA4 GTPBP2 HAPSTR1 HBP1 HDAC4 HELZ HEPACAM HIF3A HIP1 HMCN1 HMGCR HMGCS1 HNRNPF HOOK3 HOXC13 HTR7 HYCC2 IDE IGF1 IL17RD IL1RAP INO80D IREB2 IRS1 ISG20L2 ITGA6 ITGB1 JARID2 KCNIP2 KCNJ12 KCTD1 KCTD15 KCTD20 KCTD3 KCTD5 KDM5A KDM5B KIAA1549 KIF3B KLF12 KLHDC10 KLHDC3 KLHL42 KLHL8 KMT5A KMT5B KY LAMA2 LARP4 LARP4B LDLRAD4 LGI2 LIF LMLN LOXL2 LPL LRCH1 LRP6 LRRC58 LSM11 LTBR LYPLA1 MACROH2A1 MAP2K6 MAP3K2 MAP4K4 MAPK10 MAPRE2 MARCHF1 MARK3 MAST4 MATCAP1 MATCAP2 MAU2 MBTD1 MCL1 MED12L MEGF6 MEST METAP2 MEX3B MFAP3 MGA MIER3 MLLT11 MLXIP MOB1B MORF4L2 MRE11 MTCP1 MTSS2 MXD1 MYCN N4BP2 N4BP2L1 NANOS1 NANP NAP1L3 NASP NAV1 NAV3 NCKAP5 NCOA3 NFAT5 NFATC3 NFIA NFIB NFIX NID2 NKIRAS2 NKRF NKTR NOL4L NPAS3 NRAS NREP NSD1 NUCKS1 NUDT11 NUFIP2 NUP160 ONECUT2 OSBPL3 OSBPL6 OSTC OTUD1 OTUD4 OXTR PAG1 PAIP2 PALM PALM2AKAP2 PAN2 PAPOLG PAQR3 PARG PCGF3 PDGFB PDHX PDP2 PEAK1 PER3 PGAP1 PHF14 PHF21A PI15 PIK3R1 PIK3R3 PLAG1 PLEKHF2 PLEKHH2 PLPPR4 PLPPR5 PLXNA4 POGLUT2 POLR1D POPDC1 POU2F1 POU2F2 PPM1D PPM1E PPP1R15B PPP4R3B PRKAB2 PROSER1 PRR14L PRRC2C PSEN1 PTBP3 PTEN PTHLH PTP4A1 PURA PURG PXDN PXYLP1 QKI RAB12 RAB14 RAB15 RAB30 RAB6B RALGPS1 RAP1GAP2 RAP1GDS1 RARB RCC2 RCOR1 RERE REST REV3L RFLNB RIC1 RIC3 RIOK3 RIPOR2 RMND5A RNF138 RNF169 ROBO1 RSKR RTL5 RYBP SAMTOR SARM1 SBF2 SBNO1 SCAF11 SCAI SCHIP1 SCML2 SCN3B SDK1 SERBP1 SERINC5 SESTD1 SETDB1 SETDB2 SGK1 SH3PXD2A SH3RF3 SHISAL1 SHPRH SHROOM4 SIDT1 SIKE1 SIX5 SLC16A1 SLC16A14 SLC1A2 SLC22A7 SLC24A4 SLC25A15 SLC31A1 SLC36A1 SLC43A2 SLC5A8 SLITRK4 SNIP1 SNRK SNX24 SNX4 SOWAHC SOX12 SPARC SPAST SPRY1 SPRY4 SPTLC2 SS18L1 STAG2 STAMBP STARD9 STK38L STMP1 STRN STRN4 STX17 SUN1 SVEP1 SVIL SYNCRIP SYT2 TACC1 TAF11 TBC1D7 TDG TET1 TET3 TFEC TGFB2 TMEM132A TMEM169 TMEM33 TMTC3 TNFAIP3 TNRC18 TNRC6B TP53INP1 TPK1 TPM1 TRAF3 TRAF4 TRIB2 TRIL TRIM37 TRIM63 TRIM9 TSPAN9 TTC14 TTC9 TYW5 U2SURP UACA UBE2K UBFD1 UBN2 UNC13B USF3 USP31 USP34 USP37 USP42 VAMP7 VEGFA VPS13C VTA1 WAC WASF1 WDFY1 WDR26 WSCD2 WWTR1 XKR4 XKR6 XPO4 XPO5 XRN1 XXYLT1 YBX3 YPEL2 ZBTB34 ZBTB40 ZBTB41 ZBTB43 ZBTB46 ZBTB47 ZBTB5 ZDHHC21 ZFP36L1 ZFP91 ZFX ZFYVE26 ZHX3 ZIC5 ZMIZ1 ZNF24 ZNF362 ZNF396 ZNF469 ZNF512B ZNF518B ZNF532 ZNF704

Column: cas0106-1264.nxml--Gene
Caption: When comparing the set of **1**  Representative miR-29a predicted target transcripts identified by microarrayTET3PI15COL5A1TET1NAV1RAB15CDK6TRAF3NFIAHOOK3ELNTRIB2PRR14LATAD2BZBTB34ANKRD52
Genes (16): ANKRD52 ATAD2B CDK6 COL5A1 ELN HOOK3 NAV1 NFIA PI15 PRR14L RAB15 TET1 TET3 TRAF3 TRIB2 ZBTB34
